Paper: PMC12626421 (part 7 of 8)
Gene lists read by software from the paper's tables and supplementary files (Rummagene). Names were converted to human gene symbols, whatever the organism studied; row order is not kept.

Column: elife-107718-supp1.xlsx-Cl_5_2-symbol
Genes (1886): PITPNA STRN CCDC33 CS CLPTM1 DOCK9 PLEKHM3 RPS16 ARVCF PACRG SDHD ME1 CRYL1 RAP1B KHNYN CNOT1 RBM39 MORC2 HMG20A MPDZ HSPA8 KIF15 RAB39B RPS7 SKI EIF4G3 TRPM2 PPIL6 BBS7 BAZ1B VWA3A PRPF38A UBE2M TMEM107 STIM1 TMED4 KDM1A HNRNPDL GNAO1 SPAG6 RPL36A SNAP25 ELOVL3 CAPZA2 NCSTN RPS5 SECISBP2L MEIG1 MNAT1 AFG3L2 YBX3 CFAP45 DRC7 LYPLA1 EFCAB11 SLC2A3 MAST1 TAOK2 EIF5AL1 ANAPC4 IKBKE ZRANB1 VPS36 TUBE1 ZNF878 RPL3 FTCD RXRA AK1 LAMA1 RERE EPB41 ARFGEF2 BMS1 ADRB2 BBS1 SETD2 ARHGAP15 BRAP ODC1 FHIP1A COPS6 GNAQ MRC1 INO80 CFAP20 EIF3F APEH PLCE1 MYO6 MAP3K5 SRGAP1 ZNRD2 INTS6L TCP1 MOV10L1 SART1 FNDC3A LIN9 DDX39B SMC1A PAPSS2 RIPOR2 MRPS35 IFT74 METAP2 USP14 DAB2IP ARMC3 CFAP58 CAPN7 ZRANB2 GABRB3 WDR35 CACYBP DRC1 PTPN23 MYL9 TTLL8 MARK3 CEP112 TPR SHANK3 BUD31 EFHC2 UBE2G2 ENKUR MT-ND2 SOCS6 SGSM1 XRN2 UBA52 DYNC1H1 PSMC4 CXorf58 RSPH14 PRDX6 CCDC93 HSPA4L TCHP DTNA ACTB RPS15A LOXHD1 EIF3C OPLAH DNAH5 SIDT1 RPS3 HCN2 CEP128 CHORDC1 RRM1 ZDHHC3 MTRFR CPNE8 PDS5B MFN1 CCT6A NUDT18 DPP3 SEC61B ENPP6 RBBP7 DHX38 CCDC157 ASL DPYSL3 APAF1 DOC2B COPS7B EML1 CPPED1 ADA TRAF4 H2AC1 PLPP4 TMED7 EIF3E ACSS2 SDHC KIF3A SEPHS1 TMEM14C MYL12B IFT122 HERC2 LIMS1 FAF2 CFAP276 SF3A3 CHAT SLC29A4 RTF1 YWHAZ FOXJ2 YTHDF2 GLRA2 NCAM1 CYC1 RNASEH1 RYR2 CEP290 ATP2B3 NOMO2 SCLT1 CNBP COPZ1 DLAT MAGOHB KMT2C DNAH10 ACTR1A AK5 ZMYND11 WDR81 NUP50 UBE2D2 SMARCB1 CFAP251 LRRC4B NIPBL GRPEL1 PIK3C3 LIN7B GPC6 HSPA9 DNAJB8 CCDC88A DAZAP1 TRAP1 CNOT4 FABP7 UBE2B EIF4E1B CADPS RPAP3 DUSP10 SRPRA ANKRD44 MYCBP FKBP2 DBI LUC7L CBX3 FKBP1B RIMS2 RPL31 CD63 WNK1 EIF5B SOX2 RCN2 CCDC77 ANK2 ZC3H12C MYOF VDAC1 CAMK2D TIGD6 MNS1 COPG2 NME5 SDHA NUDCD1 STOML3 EMC9 GNAL DERL1 AKAP17A ZFR NUCLEOLIN RPL35A CCDC81 ALG1 TRMT1L CFAP126 HSPA5 PAM PDE4D CCDC180 BRD7 DDX46 PCCA TXNRD2 C1orf50 MRAS PNKP TBC1D19 BANF1 TNFAIP8 SUZ12 PI16 ACTN1 MBLAC1 TBC1D30 AGTPBP1 GRIN3A GTF3C5 SKP1 RAC2 HECTD1 IWS1 PPP2CA NFIX CACNB1 GDI1 ACADVL INPP5A TTC21B AP1M1 REEP6 SYT1 NME2 DNAH9 CREB3L1 LKAAEAR1 AK7 PIWIL1 HMCES CLSTN2 TAGLN3 AHR TUT7 TOP1 SNX27 ILK MRPL12 RASSF8 TRA2B TAF12 HEATR4 SYAP1 PSMD13 TRPT1 CLINT1 APBA1 RSPH9 MLH1 ATAD3B SPTAN1 LEMD3 CFAP77 RPL18A MPPE1 KCNAB2 THOC1 MCM6 LRP4 HERPUD1 SCN2A TKT SMARCD1 FRYL TXLNA SNRPD2 VAMP1 LCMT2 REV1 CAPRIN1 GPR107 EGR1 CREBBP EIF2S2 ARL16 SELENOT ERH TUSC3 CLIC4 VANGL1 CFAP206 SPTLC1 LSM14A ATP6V0C GCC1 SLC16A12 DNM3 NPR2 AP1G1 STXBP1 CIMIP1 FHL3 ASPSCR1 LUC7L3 TCTN1 VTA1 UPF3B NUDCD3 WDR70 DNAAF3 SMARCA4 XBP1 EHD4 NEK1 VWA5A CHAC1 FLOT1 RPS25 SSR2 DNAJA3 BRF1 UNC50 GLG1 SLC25A12 DNAH7 RPS28 ZNF226 PFDN6 ARHGDIA NF1 EIF3A SNRPD3 DRC4 AGPAT5 MIF NEK8 PCK1 HPGDS CCT5 TRHDE PSMD1 MLX SART3 SF3B3 PARVB KIF26A LRRC27 MAPK10 ACAA2 PTPRJ ANAPC2 CLASRP CCDC39 DIAPH2 SYP DNAI3 ATP5F1A GPCPD1 SLC9A6 CDC37 GPI GYG2 MAT2A SPAG1 COPS3 COASY TEKT4 GRIK3 DGKQ OLA1 AFG1L DESI2 GRK6 CC2D1A SAAL1 BAP1 DYNLRB2 FHAD1 TRAF2 SLC4A10 CALU TXNRD1 KIAA0513 KCNQ1 STK10 BCL7A DDX23 ZFAND5 PKD2 RBX1 SMARCA5 TMPRSS9 OTOF PTRH2 GAPDH PICK1 CYP3A4 TBCD NDUFB5 CUL2 CCDC191 EMC3 RPS15 SEPTIN7 MDH1 CDKL1 PCSK1 TH RBM24 MORF4L1 AMPD2 MORN1 CEP131 RPL7 FAM227B DDX1 SYNJ1 PPP4R3A BKGD RSPH4A FKBP4 PPIG LZIC NSA2 CAPN3 DYNC1I1 RCC1 YTHDC1 NUDT9 DCLK3 PYGM CELSR1 RECQL TSPAN17 DDOST ELF5 HNRNPA2B1 DYNC2I1 COPA SLC38A11 DYNLT5 YBX2 GFM1 SRGAP3 SYK TTN E2F4 PPFIA1 COG7 TMBIM1 MT-ND5 FKBP15 ARIH2 EIF4G1 MAPRE1 STK24 KIF19 RAB7A RUSF1 ESD HMGB2 ERBB4 EEF1A1 USP6NL FYN RPL18 HDHD5 FAF1 TSPAN11 SCYL2 RIC1 SNRNP200 DNAJB13 IQCH RPS17 RPL17 SPEN RPL13 BRD3 CD9 RPS14 DYM UBXN4 CAV1 USP2 PIGT EIF5A ARF1 CPNE2 ARPC5L RSPH3 CROCC RPL7A NIPSNAP1 TBX2 BBOF1 TP63 AGAP3 KIF5B ZBED8 DNAJC7 PSMB7 RMDN1 RPL30 MPP2 BTBD10 PTPN9 DHX8 BPTF H2AC20 HNRNPUL1 ABL1 EIF4A3 RAB2A AQR DGKB POLH OSBPL2 AGO1 PELI2 EPC1 ARFGAP2 COTL1 LSM1 NICN1 RHOA DMXL1 CCNG2 TMEM129 TAF1 SNX25 MIEN1 CCNQ NDRG1 CACNA2D2 RPLP2 MTOR CYLD EXD2 USP5 RAB3C IMPDH1 PRPF6 STIP1 VPS28 ATP10B NUP210 RNF123 EIF3M ACAT1 WDR86 HSF1 SLU7 PDE2A ACTR10 IQUB CBL TSNAXIP1 ATP6V1B2 FOXJ1 METTL14 GTF2A2 A2ML1 ARPC4 FGFR1OP2 DCTN1 RIGI RPL27 PKN2 DPY30 RYK GLUD1 LMNA NEK7 SEC13 PLSCR1 IFT140 SCAP ASNSD1 SGTB UBAC1 MYO1E NUDC ATP5MC2 GNAS MAP4K5 MT-ND4 NARS1 MCM5 CCNK GABARAP POLR2A RPL9 EIF4H PPFIA2 DDX6 CACNA1H NDUFA13 WAPL FAM120B WDR47 FZD4 DAGLB RASGRF1 SRSF6 NUB1 TUBA1A NACA DZANK1 BSG PRPF8 YWHAE BIRC6 EML2 DNAH6 NPHP1 PBRM1 RECQL5 YPEL1 PGK1 SIN3A CUX1 TPM1 LONP1 CHD2 CYB561 NCAPD2 GHITM FBN2 COQ2 ISCU TUBB4B ASF1B PSMD3 PBX3 RPS13 EEF1G STK32B CFAP96 TRAPPC11 LRGUK PARP3 MTA3 PDIA3 KIFAP3 COPB2 COA6 LTA4H DST KAT2B ACADL SPCS3 TTLL7 CDK11B CLTC PHF7 DYRK1B COG5 EIF3B SPTLC2 P2RX4 CORO1C ADD1 MORN3 RBM8A RANBP10 PRELID3B DRC10 ATP6V1G2 CHMP3 FGFR4 HDLBP SNX2 NAP1L1 EIF3I UBE2Z RBPMS ATP1A1 MYL1 BEST2 EWSR1 TPGS1 DNAH3 PNPLA7 PKD1L2 CALM2 IFT52 RBM10 TEX2 LIFR ACADS ARF5 EXOC3 LRBA CLUH TTC6 HID1 CCDC57 FBXO8 RAB5A RPL28 GSTM4 ADH5 KCNMA1 UBR2 MFAP1 BCHE SLC25A30 GPX4 RPS11 RPL27A COX11 PCDH11Y KCNH3 SELENOO LZTFL1 AHCYL2 CEP104 TRIP12 XPR1 H4C1 SHOC2 NKX2-4 MACF1 SFI1 PLCXD3 TTBK1 ALKBH3 FZD5 RPN2 GLB1 SPAG17 AFDN CC2D2A LENG8 IDH2 LRWD1 GNB4 CYCS TM2D1 SMC3 TMEM131 ECT2L MARCHF5 GRIN1 UBR4 RAB27B IFT80 SEC24C LCLAT1 EIF3H TPRA1 PSD3 ILKAP P4HB INSR WDR49 TTLL11 STK36 SNW1 XPA FXR2 PRMT1 RAD54L2 QDPR SDHB NPEPPS DNAJC3 KDM1B SRRT RPL32 MTHFD1 DIP2A AP2A2 ZYG11B OSBPL9 CEP135 DNAJA4 TENM2 RPL12 NTMT1 NEDD8 PHKB PCDH11X TSGA10 DYNLT4 MSI2 HSP90AA1 SLC30A9 TPGS2 UCHL3 CISD2 KIF3B KIAA0825 ADARB2 DNALI1 SLMAP UNC5B COQ5 ITSN1 RUNDC1 TRIM9 SF1 NDUFS4 YIF1B WDR83OS FLOT2 SPMIP5 SEPTIN11 OGDHL JPH3 MAP3K11 FTSJ3 TRPC6 KAT5 TXN NDUFA9 TENT5D CACNA2D3 ARCN1 YIPF3 TTC29 DRC2 UQCC1 CNOT6 PIBF1 PCSK2 TOP2A DYNLT1 CCT2 TUFM MT-CO2 DRC11 DHX9 PPIB NFAT5 SAMD8 CNOT7 CHRNA4 SUPT5H DNAJC2 OSBP2 RAN ANKRD60 HIP1 SPON1 RTN1 SUPT6H SUPT16H MIIP RPL24 RGS7 DDX3X TENT4A EBF3 RARS1 CCAR1 CNTNAP2 EPS15L1 MDN1 KPNA4 SDSL PHB1 SLC24A2 DBNL DOHH MFN2 CALR PKD2L1 EIF1AX BRSK2 DDX17 MVP CA13 PELO RPL11 CKAP5 MAP4K3 SNRPB EPB41L2 PLEKHB2 NDUFS5 ARL8B DSCAM NCLN GAR1 RUVBL1 SSNA1 SRPRB SOAT1 PGD AMN1 SMAD1 SARAF PSMB1 AK2 GRIA1 CFAP70 VBP1 C22orf23 PDHB ARMC9 ETF1 TAOK1 RPLP1 KDM5D KDM6A NSF GCN1 CFAP184 PPP3R1 HYDIN CRKL CLK4 SNX32 SETMAR DNAJC1 CFAP161 CAV3 CCNT2 RSPH6A TMEM50B ABCE1 AMD1 WWOX ZMYM2 QPRT PA2G4 MAP3K3 PGM1 NUBP2 ANK3 COPS2 HELZ WDR46 GNG12 LRP2BP STK38L HUWE1 PRKCI CEP78 CNTRL KHDRBS2 HINT2 EPB41L3 TBCA SEC31A RNF40 GOT2 SYT11 SF3B1 ZMYND12 SMYD1 PPFIBP1 SRSF1 LEF1 PAN3 SYNE1 LASP1 MARK2 HEATR5B ARID2 KIF1A LRRC59 ACVRL1 RPS9 POR DAXX PLK1 SUGP1 CYFIP2 SFSWAP SORT1 CERS2 TRAM1 LRTOMT SSR3 SRPK3 BRCA2 KIF1B CCDC66 ATAD1 GLIPR1 TRIM33 RAB34 CPNE9 MYCBP2 NDUFB9 SYT14 VPS35 CDK18 DNAAF4 KDM3A MACO1 EIF2S3 RPL8 CAP1 ETFB CYB5A TRA2A DNAI2 NCOA5 CTTN DNAL4 ODAD4 FAU DNAL1 MRC2 NOTCH2 SEL1L DIP2C PDXK SSTR4 IFT20 TTC38 LTN1 CCDC63 MSI1 MADD TIA1 AGAP1 PCK2 LNX2 PDCD11 CTNNBL1 LIN54 COL11A2 MFSD6 SPEF1 ATP6V0B PRDX3 MAN2C1 EFHC1 RBBP5 SLC39A7 PHTF2 FSIP1 CHD4 CDC5L SLC46A3 RBSN AHCY SPCS1 RPS4Y1 FAAH HSP90B1 RIIAD1 ZNF333 TOB2 CDK5R1 TPT1 GLUL UBE2L3 GPD1 POLR2B NOG DCDC2 AGBL2 CFAP69 TMED10 CASP7 YPEL5 SPTBN1 NRXN1 LRRC71 NOSTRIN MEIS2 SLC12A9 HNRNPF VPS45 AARS1 ACAD9 SUCLA2 SNTB1 SLC9B2 PSMA4 CLIP1 ACTR2 DNAJC11 CPOX GLIPR1L1 RAB11A PTBP1 SMC4 PPP2R2A DGCR6L RPL6 KLKB1 FABP3 KDM2B PSMD12 PLAC8L1 ARHGAP8 MIB1 CASZ1 DLG2 RALA BBS5 SDAD1 NVL ST13 SRSF4 TSTD1 UBL3 NAV2 INPP5F KLHL12 USP3 ZC2HC1A TEP1 ZNF346 C1QTNF3 STK3 SF3B6 RPLP0 EDC4 HMGB1 CLCA4 PRPF38B PDCD4 CATIP TLN1 NOP10 USP7 CCDC148 HADHA SDCBP PI4KA MAPK15 PSMB4 MAPKBP1 ATP5PO PRMT8 PPP1R12B SMARCC2 GNPNAT1 DNAJC25 HK2 CCDC146 CFAP107 PTK7 DMD DNM1 TRAF6 RPL36 HM13 AGO3 RAC1 BTF3 TBC1D13 METTL25 TEKT2 SLC60A1 CHMP2A HSPE1 COX4I2 PTS TMEM184C TIMCC ENO1 PRSS12 SSRP1 SRCAP UQCRC1 TEKT1 FAT1 AP3B2 ARHGAP44 TMEM39A RPL37A SCAPER ALDH2 GMFB SLC40A1 SELENOF CABCOCO1 SCGN ATP13A1 MYG1 NAPEPLD ATP6V1A POLRMT TMEM231 GRAMD1A PPP1CA SMARCA1 ADSL RAB1A INO80C DNAI1 EIF3D DVL2 KRTCAP2 ANKAR VPS4A CSNK1A1 ATP5F1B SNRPC LARP6 NPR1 GART SAR1A RBL2 TNKS CHMP4A ACSL3 DNAJC8 STXBP5 BTRC RPL39 CBR1 CEP89 CFAP100 PFDN4 EIF5 COPB1 FBXW11 CERT1 TUBA1C PKM RAB8A VMP1 PDHX TRAF5 RPL26 GTPBP1 ACTR3 INTS3 AK9 MYEF2 BBS2 UBA1 TNIK CSNK2B OXCT1 TRIP11 SAXO1 VCP SNRPF EGFLAM CDC50A MAP3K4 CCDC83 RACK1 DYSF PHACTR4 ADAM10 ZNF207 CELF2 CFAP298 RBM22 RPL38 GCLM POLA1 ONECUT1 MAP3K2 KHSRP EEF2K PRKAB2 FAM135A ERC1 RPS2 XIAP EML6 ADGRL3 CPSF3 SPG7 ENKD1 SMG6 ATP10A EFCAB5 CLPX UBR5 PIM1 DOCK1 DNAJA1 DNAH2 TLE3 PGBD3 KLC2 RSPH1 SAXO4 TBC1D31 AHI1 DHX58 TRPA1 TMPRSS2 DPYSL2 RFC5 IFT57 TEX9 ABHD18 SOD2 RPN1 ECE2 FSCN1 LARS1 PSMD4 DPYSL5 LCA5 MRPS9 DNLZ NCAPH CEBPZ ARHGAP21 LARP1 NDUFV1 RASSF1 GPC4 EEF1B2 HSBP1 GATM RMND1 CFAP54 HPCAL1 UQCRFS1 RBM18 DYNLL1 PTPRN2 FBXL2 CTPS1 ABCG2 DCC FANK1 ELAPOR2 POLR2K RPL5 MKS1 RPS12 CCT4 SARNP ERGIC3 NSD1 HDAC2 NOP56 HNRNPD FBXO16 RPSA RPS10 OTUD5 RGS5 LRRC45 MDH2 SYMPK PURA CANX NAA20 XIRP2 LATS1 IAH1 GLT1D1 IFT81 LRRFIP2 TDRKH TRIO LMF2 STT3A HYPK CELF5 CSNK2A1 ZGPAT DTYMK ATIC MGST3 AP3D1 PAK3 UBE2G1 RAB4A HEATR6 ODAD3 MSH4 CNNM2 PLCB4 CWC15 CFAP210 CHD9 SIK2 XRRA1 CFAP57 CCDC170 TMEM222 SEC11C ACTG1 GNA13 UCHL5 KMT5A NUCB1 SNRNP70 CHDH RAB11FIP3 TARDBP PAK1 PDIA5 HTR1A MRPS16 RPS23 CFAP157 L2HGDH POLG TECR STRIP1 EMC10 CFAP44 BCAT1 H3-3A PUM2 LBR RPS19 CIMAP1A ATP5MG CEP162 VPS29 FLACC1 XRN1 PIGP CDIP1 XRCC5 NME1 SF3A1 UTP14A MAN2A1 SUGT1 RBM25 STUM PAFAH1B1 GPATCH4 RBM4 RASGRP3 SND1 PRDX5 GTF2IRD2B CASP3 GGT1 SAXO2 KARS1 WDFY3 DOT1L RPS20 SSR1 CFAP53 U2AF2 SYN2 TPRG1 RPL13A IVNS1ABP STOM NME8 PCCB TRAF3 FMNL2 FEZ1 UBR3 ENY2 ARMC6 SF3A2 PRKCA AQP4 DENND5B DYNC2H1 NALCN HMCN1 TRPM3 UNC13B RAD21 KDELR2 TOMM20 DYNLT2B RRS1 GFPT2 MAEA RCN1 MANF TSPOAP1 RBCK1 ABCC1 PRPF19 IRF2BPL FBXL13 GPATCH1 TEKT3 GANAB POGK FARP2 GRM5 BAK1 DPP6 IFT172 PRKAR1B APMAP BCL2L1 SCO1 POFUT2 DCP1A INPP5B ELMO2 CEP43 TPI1 RPL21 CEP83 EPN2 MRPS5 DLD TXNDC9 SELENOW SEPTIN4 PRKCSH SMAD4 UBE4A CTSD RPL19 UBB KRR1 RSBN1L DRC9 SAP18 SRP68 ASH1L SF3B2 UBE2J2 PABPC4 DDX21 MYL6B AGO2 TM9SF4 DYRK1A MT-CO1 CPNE5 NNT CTNNB1 ATP8A1 SLC35E1 CPE HCN1 FAM32A SQSTM1 AMT CCDC40 KIF27 GNB5 ZRSR2 CHL1 EXOSC7 RUVBL2 RNF217 LDB1 PCDH9 CFAP52 ABCB4 SPEF2 RBBP6 ABCC2 ATP9B CCNY UBTD2 CHERP API5 PRKAR2A ADAM23 IPO7 KCNH7 LARP1B DNAH1 CBFB VDAC2 VWA3B CSK TSFM OXA1L SMO MAPK11 PIEZO2 RPGRIP1L ATP6V1E1 PIH1D2 TMEM258 RSRC2 GLIPR2 DUS2 PCDHB10 PRKDC CASK NFX1 CFAP65 GLRA3 LRRC47 UBL5 TPD52L2 NISCH VAPA SF3B5 CTR9 ELAVL4 DAW1 TSPAN9 DNA2 FAM221A CHD6 IFT56 CHMP5 GTF2B TOMM40 SMAD3 STK4 DDX5 MTSS2 HTT PCDH1 CDV3 STPG4 PSMD14 UNC80 PSMC5 SLC6A5 SPATA4 EIF4G2 COQ6 SERP2 MSN FARS2 SPAG16 LRRCC1 STXBP2 OMA1 FKBP8 EIF1B MIMS1 TOMM70 GTPBP4 CD151 COL4A1 CCDC124 HSPD1 ITGB1 ACE EPRS1 MYO7A MEMO1 TIGD1 PSENEN GPT2 COX5A RAD50 NAA15 U2SURP EIF4EBP3 EIF3K APP ANKRD17 MAP3K7 EIF3G SLC15A2 MTMR2 CNTN2 EFCAB6 ATG3 PTPN4 TPM3 LETM1 NUP205 SEC61G RPL22 CACTIN KIF17 SRSF10 HSPG2 MORN5 NEMF EXO1 FTH1 RAB28 ENPP4 PPM1A CETN1 ERLIN2 CFL1 CAPN9 RPS21 RPS8 PRDX2 RNF31 NAA40 SPAST KATNIP CLTA SBF2 ARMC2 ACSS3 CCDC42 PRP4K PARP2 DUSP14 CFAP46 PPAT WASL HSD17B10 FERMT2 PRKACA RILPL1 NDUFAF3 SNX12 CDC42 EDF1 IPO5 DTWD1 EXOC1 UBE2V1 SEL1L3 GOT1 RAPGEF4 ATAT1 CEP95 PGLYRP2 ZDHHC2 DAD1 RPL23 NDUFB8 ASIC5 CDC42BPA MICOS10 SMAD9 ZMPSTE24 MROH1 SRP72 UFC1 UNG MRPS25 COL5A2 GCC2 RABGAP1L MYO15A NDUFS1 MPPED1 GRIK2 NEO1 SLC30A2 TOGARAM1 RGS20 CLK2 MYH11 UBE2N TRPM7 CBX1 SET DDX4 RPS6KB2 ANKUB1 HELZ2 IGFALS ALDH3B1 SLC5A7 RAD23A GNG7 CDK12 ALDH6A1 AP1S2 OGT KIF16B GK CAPSL PPEF1 LLGL2 COL11A1 YME1L1 MYCBPAP UQCRQ HNRNPL RIBC2 RAF1 ZNFX1 NDUFA8 PGRMC2 CLSTN1 NDUFA12 PFDN2 RPL29 SYNGR2 EMC1 RPS3A PRKG1 NCOR1 AP2M1 CFAP43 SPCS2 PPP2R1A CFAP91 VPS13C CSDE1 DISP1 ACSL4 THOC2 CAMSAP2 ABCA1 PRXL2B ARPP19 ITGA5 RALGAPA1 AXDND1 CCNL1 COL24A1 UBE2I RPL23A DAPK1 HEXB CFAP95 SLC12A5 CCT7

Column: elife-107718-supp1.xlsx-Cl_7-symbol
Genes (1632): NSD1 FSCN1 DNAH10 GRIN1 STUM LRRFIP2 FLACC1 HSD17B10 VPS28 DNAH6 HSPE1 ALDH3B1 SYNGR2 RPL5 GLIPR2 HSPD1 CLK2 SLC12A9 RPL28 CEP290 AK5 CPE TEKT1 PDS5B PA2G4 KDELR2 CHRNA3 PRELID3B CEP128 PSMD10 KMT5A ANK3 RAD50 TRAF6 TDRKH RPL7A MAN2C1 NOP10 ACER3 COPZ1 H2AC1 CTTN PKD2 COL24A1 TARDBP CPOX SEC61G DPP3 LENG8 SRSF10 RGS5 TOMM40 SLC25A30 CHD6 ARF5 MORN3 EIF3M UBR4 EEF1B2 CLCA4 POLH DVL2 MRPS16 LRRC71 MAPK11 PRKAR2A ATP5MG RPS15 RPL27A ISCU TBC1D30 RPS23 EDF1 PSMC5 RPSA RAB2A U2SURP DNAI1 ARPP19 NRXN1 CCDC146 KDM6A RSPH1 PSENEN ABHD18 NOSTRIN TUBD1 NARS1 FBF1 OXCT1 STK25 CDC37 CEP83 TUB RCC1 TAGLN3 ADARB2 RSPH14 MAP3K12 SMC4 PRPF19 SYT9 NUDT18 SEC13 CCDC191 UBR5 CACTIN PSMD3 PIGP EPPIN ZMIZ2 HDAC2 DAD1 CTNNB1 TRIO DPP6 PI4KA IFT172 COPA FAF2 AP3B2 BAP1 ARFGEF2 MVP TRPT1 BRF1 PSMA4 SIN3A NCOR1 PCDH1 GFM1 RBM39 RBM25 DNAJB13 DCDC2 BIRC6 SBF2 SDAD1 AGRN TPRG1 SKP1 RPLP2 CNTRL GRIK2 RPS21 MCM5 CDC42BPA NPHP1 NOMO2 DAPK1 BMS1 CBL AQR GCC2 SAXO2 RPS14 UBE2B TECR NEO1 ZRANB1 BBS2 ARIH2 SUCLA2 CHD2 DYRK1A SGSM1 DHX58 DSCAM ZMYM2 SPCS2 AK7 PTPN4 ALDH6A1 RPL29 NDUFA12 WDR35 DDX39B PCDH11Y DYNC1H1 SUPT16H SIDT1 DTNA SNRPD3 ARHGAP8 LRIG2 SEPTIN4 AP1S2 POR SELENOT SLMAP UBL5 ATP5MC2 ASL IFT140 CCDC88A XBP1 MPP2 PELO RPS10 CREBBP DHX8 EXOSC7 GDI1 EFCAB6 MADD SLC46A3 NDUFB5 HSPA4L SEC24C ATP2B3 COL5A2 FLOT2 MPDZ RPL30 NEK1 RPS12 HSBP1 CAPSL MT-ND2 ABCG2 TTC38 DYM CCT4 TUSC3 NFAT5 PNPLA7 DNAH1 FYN UBQLN1 MDN1 GPATCH1 AGAP1 KRR1 DPYSL5 TBC1D31 DNAH3 UBB ENO1 NVL CLUH TIMCC DNAJC25 RUVBL1 DRC11 NF1 MYCBP2 PSMB7 TLN1 DDOST TNIK FAM32A NME2 SERP2 ETFB ZNF333 SLC25A12 AGO1 STT3A CXorf58 GK EXOC1 CYB5A LRRC45 VWA3A CCNG2 TAF1 DRC4 CFAP57 RPS17 COPB1 CALM2 VAPA DNM1 E2F4 KCNH3 ZMYND11 UBE2M UNC80 CUX1 EGR1 YIF1B SNX27 EIF3F UBXN4 CHAT INPP5A SMC1A CANX FAM221A C11orf65 PRXL2B TP63 RPL12 PRPF38B CACNA2D3 LMNA SYK SYN2 ANKRD17 SOD2 RPL23 USP6NL RTF1 NME1 TRPM2 SRP72 BCL2L1 CFAP54 PPP3R1 ACE OSBPL2 CLTA RPLP1 CLPTM1 TAOK1 DNAH17 UBE2D2 ELOVL3 TEKT4 FHIP1A POLR2A MLX SYT14 YIPF3 FGFR2 DGKQ ARL8B RPL36 ASPSCR1 CCNL1 METTL14 SRP68 SPTBN1 DDX46 RPL18 SNRPF BUD31 EIF3E ANK2 AK9 YWHAZ CSK PRDX3 LASP1 EMC10 PTBP1 CHAC1 NPEPPS ESD PCDHB10 DICER1 MAT2A UBE2L3 SCGN ASNSD1 RPN1 NDUFA9 PYGM CACNA2D2 ERH SUGT1 HSPA9 SPEN HM13 LONP1 SDHC DAZAP1 GLRA2 HDLBP TMEM184C VBP1 DNAJA4 DYNLT4 RPLP0 TOMM20 GOT1 TPD52L2 EIF3D RPL17 EIF4A3 FRYL TRHDE CCDC81 HSPA5 RPL19 SF3B5 CCT2 ENKUR L2HGDH CHMP4A CPSF3 CYFIP2 ENPP6 TRAF5 LCMT2 NCLN CCDC33 PTK7 CFAP65 PCDH9 UBAC1 SART3 ATP8A1 GFPT2 TMPRSS2 DUSP10 KCNN3 HPGDS DNAAF1 LYPLA1 CFAP53 MBD3 LAMA1 RUSF1 THOC1 PICK1 SRPRA USP14 CHMP2A MARK3 ONECUT1 PAPSS2 RNF217 RPS9 PAK1 HERC2 CBFB MT-CO2 LBR SPTLC1 DMD DNAJC2 SNRPB CHERP PDCD11 AP2M1 DOC2B MAEA SEPTIN7 KIF5B FANK1 DENND5B PHACTR4 FKBP15 NDUFB9 PAN3 KIF3B PTPN23 CFAP91 PSMD4 SRPRB CLSTN2 DYNLRB2 TMED10 WNK1 SRGAP1 PGM1 MORF4L1 CETN1 CHD9 ATP5F1A GRK6 TMEM50B NNT EPB41L3 HELZ2 RAB1A LETM1 ADA TPT1 FKBP4 FAM120B SEC11C MAP3K7 SARAF KIF1A RRM1 TRPM7 HNRNPUL1 ZRSR2 CFAP44 ILKAP PSMB4 MANF RPS3A ARPC5L UQCRFS1 RPS16 RUVBL2 SF3B2 SCAP BRD7 TRA2A MT-ND4 TSPAN11 HSPG2 CWC15 ITSN1 HNRNPA2B1 RPL27 RNF31 SEL1L CAV3 RPS5 MFAP1 EEIG2 DDX23 NDUFV1 MAPK10 DLAT PPP1CA BTBD10 YPEL5 GRIN3A TSGA10 ARMC2 CYLD TOGARAM1 NKX2-4 CPNE5 TEKT3 PARVB CCDC93 MORC2 DUS2 MRC2 SCAPER UQCRQ TRA2B SPCS3 TUBA1A FTH1 EMC1 MACO1 COX4I2 CAPN3 GART CHMP5 RPN2 TMED4 SUPT6H TEX9 RAB11FIP3 COPS6 CFAP43 RUNDC1 CBR1 SSR3 RILPL1 CFAP70 HMGB2 SNX25 P4HB WDFY3 SCNN1B PDIA5 PRPF6 MYOF MIF CLK4 SNRNP200 KCNN2 ARHGDIA EPS15L1 GPATCH4 TAOK2 HCN1 MRPS35 NCAPD2 ANKRD44 CDIP1 EIF5 SYP RCN1 AFDN SKI RPS8 DTYMK TRPA1 HYPK SDHA FXR2 NDUFAF3 KCNH7 RAD23A RIGI PCK2 SSRP1 CCNT2 MBLAC1 SPAG17 TMEM222 GLIPR1L1 SMARCA1 PIM1 ATP6V0B CFAP100 ZRANB2 ATAD3B GCN1 SMARCD1 CAMK2D SLC40A1 FNDC3A ATG3 KHDRBS2 CCDC180 RBX1 EIF4H CYB561 NUCB1 COX5A CALU RALGAPA1 GHITM RAB28 DHX9 SMARCA4 GPD1 PPEF1 PSMD13 NCAPH MAP3K4 A2ML1 SLU7 CFAP210 RERE DPYSL3 BCL7A DYNLL1 CELF5 SPAG1 RPS11 MTHFD1 SF1 RPL11 MORN5 TENT5D EPRS1 FTSJ3 IKBKE APEH OMA1 SRSF4 RIMS2 DMXL1 DDX1 IVNS1ABP TOB2 KIF17 SYT15 CNOT4 AHCYL2 UNC13B CNBP ACTR2 CRKL NUDC TENM2 QPRT SNRPD2 ADAM23 SGTB KIF26A ERC1 ADD1 ACSL4 PDCD4 WDR83OS STXBP1 TCHP LMF2 DAB2IP ERBB4 LRRC59 RANBP10 XIRP2 UBA52 RASGRF1 RPL38 CAPN9 RYK RAB8A MAPKBP1 TRAM1 VMP1 PPP2CA CNTN2 FTCD PCDH11X MIMS1 DOT1L WASL BCHE RPL31 PIBF1 GSTM4 APP ENPP4 DAGLB TKT SHANK3 ETF1 ISL2 PFDN2 PSMD14 CSNK1A1 CYCS PTPRN2 MARCHF5 EXO1 GABRB3 SEC61B ACSS2 MSI2 SRSF1 CLINT1 DDX4 LIMS1 FAF1 CDC42 LTA4H IMPDH1 RAP1B AGPAT4 RPL39 EIF3C PHTF2 MOV10L1 EIF3H USP5 HSP90AA1 HEXB FABP7 GTPBP1 PARP3 ACTN1 MRPS25 DCP1A LUC7L FKBP2 DOCK1 YWHAE DNAJA1 CDC50A CCDC170 RPL13 RBPMS USP7 CIMAP1A SF3B6 ZNF346 BANF1 MXI1 MIB1 MT-ND5 FKBP8 TEKT2 MRC1 ALDH2 SETD2 HERPUD1 WDR70 ALG1 TPI1 NALCN GLUD1 LSM1 CSNK2A1 ARHGAP21 RSPH9 P2RX4 BPTF DLD INSR CATIP PDE2A GPI RBSN CTNNBL1 NIPBL HMCN1 DCC PRPF38A SMC3 PSMD12 HNRNPD CLTC ZNRD2 NUDCD3 RNASEH1 PFDN6 DRC1 DBNL VPS29 POLRMT NBEAL1 MNAT1 RPS28 RCN2 SDCBP AGO3 GPR107 CCDC83 SDSL PRPF8 GRPEL1 TIGD1 RPL6 GOT2 UBE2G1 TUFM COTL1 HK2 RSRC2 MAP4K5 ATP6V1B2 MFN2 IQUB DNAJC11 RPS4Y1 CFAP107 EIF3K HMGB1 PKD2L1 ANAPC4 MYL9 ACTR10 LIN37 MTA3 TRPC6 SELENOW ASF1B ST13 NEMF UCHL5 TTC6 STK3 UNG GYG2 PRDX5 RYR2 MDH1 H4C1 ENY2 CACYBP ACTG1 PTPRS EWSR1 CEP131 DNA2 COQ5 CCDC40 CIMIP1 UNC50 MTSS2 PKN2 MAN2A1 SLC38A11 ITGA5 IFT74 SYMPK SLC39A7 CFL1 CTSD RPL35A DNAJC7 COASY PRKAR1B AP2A2 STXBP2 IPO5 TTN PCK1 ERLIN2 RACK1 HECTD1 GNAQ CFAP52 XRCC5 DYSF CAP1 GANAB AGO2 HNRNPDL STOML3 PNKP CTR9 TMEM129 SFSWAP SNX2 APMAP TSTD1 LARP1 MAPRE1 PKM AK1 MPPED1 ABCA1 ALKBH3 EIF3A SLC15A2 DNAAF3 DIRAS2 BRD3 CYC1 MFN1 SORT1 GNA13 PSD3 UBE2Z SLC60A1 RAB3C CROCC PKD1L2 CNNM2 PSMB1 SUPT5H NSF MAGOHB COPS7B PPP4R3A TMED7 MSN BTF3 SRPK3 EXD2 ZBED1 DNAI2 RPL26 FAM135A LUC7L3 ACADVL CHRNA4 RBBP6 DDX6 FKBP1B ARFGAP2 SNAP25 TPGS1 IDH2 NAA15 MGST3 SSR2 NEK8 MAP3K5 PABPC4 PRKDC SUZ12 CCT5 RSPH3 NAPEPLD AMPD2 PRMT8 COL11A1 BRAP CASK OSBP2 CLPX DYNC1I1 DYNC2H1 EIF5B OGDHL DBI VPS35 NDUFS5 VPS45 UQCC1 CDV3 NAP1L1 EEF1A1 SLC30A2 RPL24 KIAA0513 SLC6A5 HYDIN SEPTIN11 CEP95 ATP9B ACAD9 USP2 NUDT9 ARL16 H3-3A ZDHHC3 LRRCC1 ACSS3 ATP6V1G2 RPS13 GLIPR1 CNOT7 MSH4 KCNMA1 EMC3 SET DRC2 FAXDC2 DIP2A NUBP2 DHX38 SEC31A AKAP17A KARS1 SDHD PRKCA IFT57 NUDCD1 EPN2 GRIA1 ZC2HC1A H2AC20 PAK3 PRKACA CC2D2A CFAP298 DYNLT2B ADAM10 PGRMC2 CLSTN1 ACTR3 RAB39B CD9 SMYD5 ABCB4 RBCK1 MAP3K2 AP3D1 GTPBP4 ADH5 VPS13C MARK2 CELF2 NUCLEOLIN NEK7 DOHH DDX21 SMARCC2 COG5 PDXDC1 HSPA8 CLIP1 RPL23A SF3B3 KLKB1 PCSK2 PHB1 FERMT2 FGFR4 TMPRSS9 PSMD1 DNAJC8 DDX17 CEP89 ADSL PBRM1 ASH1L FMNL2 HNRNPF EGFLAM MYO15A RAC2 TSFM LIN9 RBM4 ATP10A PCCB DIP2C PAFAH1B1 RPGRIP1L NTMT1 RABGAP1L PSMC4 NDUFB8 CFAP58 CLIC4 WAPL ERP29 LRP4 IFT81 ATP1A1 PGK1 DRC10 SART1 PCCA LARP1B EFCAB5 CBX1 STIM1 OPLAH TXNRD1 GPC6 NUB1 VWA5A RNF123 SDHB SSR1 RPS6KB1 GNAS MRAS SF3A3 BTRC HMG20A SLC35E1 ZFAND5 SNX32 SLC12A5 TRAPPC11 SMYD1 NDUFS4 DNAH7 PHKB U2AF2 GATM MYEF2 TUBA1C GRAMD1A AFG3L2 PPFIA2 VWA3B PARP2 WDR81 RPL32 RPL37A EPB41L2 ACSL3 TCP1 OXA1L COPS2 COPS3 IGFALS KIF19 ATP6V0C STK36 ZNF207 SMARCAD1 NUP50 PRSS12 VDAC1 EIF5AL1 U2AF1 NSA2 EIF4G3 TEP1 TXNRD2 DNAH5 VPS4A MYL12B CREB3L1 SELENOF MSI1 GNAL INPP5F CBX3 RBM8A NDUFS1 HPCAL1 CACNB1 CDKL1 KIF15 FABP3 EXOC3 GNG7 ODAD3 RPL22 CACNA1H HADHA ZGPAT TENT4A CFAP45 CEP162 TRAF4 UTP14A DNAJC1 EFHC1 WWOX ZDHHC2 GNB4 GTF3C5 MYO7A METTL25 YBX2 RPS19 UBE2I RPS15A UBE2V1 PLCE1 RPS2 TXN GNAO1 TPR NAA20 CAV1 RECQL5 MIEN1 KIF1B SEPHS1 KDM1B MICOS10 DNAJC3 COPB2 FLOT1 SRRT RPL21 ARCN1 PURA TRAF2 RMND1 EIF3I CNOT6 SNRPC SLC4A10 IWS1 MRPS5 PELI2 POLR2B SAR1A TPM1 CCDC63 CPPED1 LIN54 TRAP1 RPS6KB2 UCHL3 STXBP5 INO80 RIPOR2 PRP4K NACA FAT1 CNOT1 RPS3 PPM1A DESI2 TRAF3 SPCS1 STK4 APAF1 CRYL1 NOP56 NDUFA13 PPP2R1A PLCB4 GLRA3 ZC3H12C ILK TXLNA TIA1 RBPJ EML6 RPS20 ARHGAP15 SETMAR ABCC2 RPL3 APBA1 PTRH2 SCO1 ZNF226 RRS1 TSPAN9 COL11A2 NUP210 STK10 RMDN1 TM9SF4 ATP5PO SF3A2 DLG2 SMARCA5 API5 ARF1 SCLT1 METAP2 TRIP12 LZTFL1 CCT6A GABARAP SMG6 OTOF RAF1 SMAD3 PRDX2 GPCPD1 NEDD8 ITGB1 RBM10 ACADL TOMM70 DNAH9 DCTN1 EEF1G VCP PBX3 HTT UBE2N SPG7 PHF7 CSDE1 DZANK1 MT-CO1 NME8 PIK3C3 RIIAD1 SARNP SND1 EIF4E1B CELSR1 PLK1 LTN1 SRGAP3 GNG12 REV1 TMEM14C MYL1 CD63 YTHDF2 PLAC8L1 DNAJA3 NDRG1 CPNE8 PPP2R2A ABCC1 MIIP RAB11A SRSF6 CHD4 LEMD3 CAPRIN1 LZIC TEX2 INTS6L EIF1AX CCDC39 DNAAF4 SPTAN1 STIP1 RBM22 COA6 EIF4G2 BBS7 AK2 KDM5D ATP5F1B UBE2G2 CDK12 ELMO2 RASSF8 CA13 DAXX NPR1 CAMSAP2 SPON1 TMEM107 LRWD1 RBBP7 KDM3A KCNAB2 NOTCH2 EIF5A SF3B1 XRN1 GPC4 TUBB4B TH DNALI1 CCNY MYH11 PIWIL1 CASP7 CD151 MYO1E CDC5L ATP10B EPC1 PFDN4 YBX3 CDK18 LSM14A RNF40 ECE2 GCLM YTHDC1 PRKCI SNRNP70 PI16 TBC1D13 BEST2 UNC5B KAT5 AHCY SPAST GAR1 RPS25 CCAR1 NIPSNAP1 WDR49 OGT TIGD6 OLA1 GLG1 LRBA FARS2 DYNLT1 SF3A1 EIF3B PROX1 ME1 ATIC DPYSL2 ODC1 SAMHD1 MEIS2 AARS1 OSBPL9 CEP43 SPEF2 NAV2 EIF4G1 KRTCAP2 TMBIM1 RIBC2 PGLYRP2 QDPR VDAC2 PPP1R12B MYO6 COL4A1 YME1L1 ZBED8 TLE3 STK38L DNLZ SEL1L3 RIC1 ZNFX1 CEP135 AFG1L RSPH6A NFIX PNN LRRC47 MYG1 ANKAR ODAD4 ABCE1 CDK11B HSF1 MAP3K11 LOXHD1 GTF2A2 JADE1 CCT7 DDX5 PACRG DST NEK9 RAN FZD4 SYT1 NFX1 SLC9B2 PDIA3 HUWE1 RPL36A CFAP251 POGK KDM2B PPIG UPF3B XRN2 HELZ C1orf50 PLEKHM3 BBOF1 CKAP5 UQCRC1 TMEM258 BAK1 ZYG11B POLA1 ACTB ZFR PGD RPL9 RAB7A WDR46 RARS1 CS KHNYN STRIP1 IPO7 HEATR5B TSPAN17 GGT1 DRC7 RECQL SYT11 KPNA4 TOP1 RPL18A KHSRP MACF1 SOX2 SRCAP CADPS PPIB CCNK MCM6 KIF27 POLR2K GLUL GCC1 BKGD MYL6B ZMPSTE24 PRMT1 DDX3X SMARCB1 FBN2 LIN7B CFAP184 RSPH4A BAZ1B ATP6V1E1 RTN1 NUP205 NCSTN C1QTNF3 TRMT1L CCNQ UBR3 TXNDC9 TRIP11 AP1M1 CTPS1 XPA ACAA2 NCOA5 WDR86 GRIK3 CSNK2B NDUFA8 UBA1 RPS7 TSPOAP1 UFC1 CISD2 CASZ1 LARS1 RALA CHMP3 EIF1B HIP1 TOP2A EDC4 ZNF878 PGBD3 ACAT1 GTF2B MAP3K3 ELAPOR2 PIGT RAD54L2 KIF3A TBCA MNS1 NAA40 ANKRD1 FAU CAPZA2 HNRNPL EPB41 MROH1 PCSK1 KLC2 CC2D1A SNW1 RPL13A STOM TPM3 THOC2 RBBP5 STRN GPX4 SLC30A9 CDK5R1 AQP4 SUGP1 NISCH MRPL12 SOAT1 MTRFR SLC2A3 PITPNA BBS5 SYAP1 MRPS9 CERS2 RSBN1L MYCBP EIF2S3 POLG PRKCSH DOCK9 CD109 TRPM3 CLASRP CHORDC1 FAM227B RPL7 FGFR1OP2 RBM18 AGAP3 CORO1C RPL8 GAPDH KDM1A AGBL2 KMT2C MDH2 RAC1 SNTB1 HSP90B1 HTR1A CCDC57 EML1 CALR TM2D1 RHOA SAP18 COQ2 PPFIBP1
